Paper: PMC5245063
Gene lists read by software from the paper's tables and supplementary files (Rummagene). Names were converted to human gene symbols, whatever the organism studied; row order is not kept.

Column: ol-13-01-0184.nxml--Gene_symbol
Caption: (Fig. 1B), including 22 genes among the most differently expressed genes in ≥2 patients (**Table II**)  Genes differently expressed within ≥2 pairs of HGSCENSG00000107796ENSG00000060982ENSG00000100739ENSG00000176907ENSG00000103196ENSG00000107562ENSG00000115380ENSG00000125977ENSG00000197594ENSG00000083782ENSG00000078098ENSG00000170961ENSG00000124610ENSG00000132465ENSG00000168685ENSG00000122641ENSG00000188257ENSG00000124212ENSG00000143546ENSG00000163220ENSG00000197632ENSG00000106366
Genes (20): ACTA2, BCAT1, BDKRB1, CRISPLD2, CXCL12, EFEMP1, EIF2S2, ENPP1, EPYC, FAP, H1-1, HAS2, IL7R, INHBA, PLA2G2A, PTGIS, S100A8, S100A9, SERPINE1, TCIM

Column: ol-13-01-0184.nxml--Ensembl_gene_ID
Genes (22): ACTA2, BCAT1, BDKRB1, CRISPLD2, CXCL12, EFEMP1, EIF2S2, ENPP1, EPYC, FAP, H1-1, HAS2, IL7R, INHBA, JCHAIN, PLA2G2A, PTGIS, S100A8, S100A9, SERPINB2, SERPINE1, TCIM
